Paper: PMC11148801
Gene lists read by software from the paper's tables and supplementary files (Rummagene). Names were converted to human gene symbols, whatever the organism studied; row order is not kept.

Column: mmc1.pdf-1-Gene_ID; mmc4.pdf-28-Gene_ID
Genes (36): ATP5ME, ARRDC3, GADD45B, NDUFA10, ATP5MF, CYC1, EDN1, ATP5PD, COX4I1, ATP5F1A, COX6A2, COX6B1, ATP5F1C, ATP5PB, CYB561D1, ATP5PO, ASB1, COX6C, ATP5MC2, COX7B, ATP5PF, COX5B, NDUFA1, DNAJB1, COX7A2L, ATP5MC1, ATP5MC3, HSPA1B, NDUFA11, COX6A1, COX7A2, COX8A, ATP5F1B, COX5A, HSPA1A, ATP5MG

Column: mmc1.pdf-2-NDUFA2; mmc4.pdf-29-NDUFA2
Genes (40): NDUFB7, NDUFA6, NDUFS1, COXFA4, PPA1, NDUFB10, NDUFB9, NDUFC2, SLC25A25, UQCRQ, NDUFA8, NDUFB6, UQCRC1, NDUFS7, UQCRFS1, NDUFB8, NDUFV3, UQCRH, NDUFS8, NDUFAB1, NDUFC1, NDUFA5, NDUFB2, NDUFS2, NDUFS4, NDUFS5, SDHC, UQCRC2, NDUFA3, NDUFV1, SDHD, SDHB, NDUFS3, NDUFS6, NDUFB5, NDUFB3, NDUFV2, UQCR11, SDHA, NDUFB4
